Paper: PMC10532943
Gene lists read by software from the paper's tables and supplementary files (Rummagene). Names were converted to human gene symbols, whatever the organism studied; row order is not kept.

Column: life-13-01876.nxml--Category
Caption: identification, and other cells, including innate lymphoid cells. The discussed genes are listed in **Table 3**  Latent biomarker genes identified in this studyT cell familyCST3AIF1JCHAINHLA-DRATIGITRPS12MS4A1B cell familyANXA1ICA1TYROBPRPS27IFITM1IGHA1CD37Other cellsRPL34MALAT1TMSB4XSOCS3IL7RCD-74RPL28ANKRD28
Genes (19): AIF1, ANKRD28, ANXA1, CD37, CST3, HLA-DRA, ICA1, IFITM1, IL7R, JCHAIN, MS4A1, RPL28, RPL34, RPS12, RPS27, SOCS3, TIGIT, TMSB4X, TYROBP
